Source: Rummagene, which extracts columns of genes from supplementary tables. Genes are given as human symbols even where the study used another organism, and not in the table's order.

Genes (14): IFNLR1, IL10RA, IL12A, IL12RB2, IL17RB, IL1R2, IL20RB, IL22RA1, IL32, IL36R, IL4R, IL5, IL6R, IL6ST
Column: 12883_2025_Article_4155.nxml-Table_1-Characteristics

Genes (491): A2M, ABCC4, ACKR2, ACKR4, ACO1, ACTA1, ACTG1, ADAR, ADIPOQ, AEN, AGER, AHNAK, ALB, ANOS1, ANXA6, APOBEC3A, APOBEC3C, APOBEC3F, APOBEC3G, APOBEC3H, APOD, APOH, APOM, AQP9, ARG2, ARRB1, AZU1, B2M, BACH2, BCL3, BECN1, BIRC5, BPHL, BPI, BPIFA1, BPIFA2, BPIFA3, BPIFB1, BPIFB2, BPIFB3, BPIFB4, BPIFB6, BPIFC, BST2, C8G, CACYBP, CAMP, CCL1, CCL11, CCL13, CCL14, CCL15, CCL16, CCL17, CCL18, CCL19, CCL2, CCL20, CCL21, CCL22, CCL23, CCL24, CCL25, CCL26, CCL27, CCL28, CCL3, CCL3L1, CCL3L3, CCL4, CCL4L1, CCL4L2, CCL5, CCL7, CCL8, CCR1, CCR10, CCR3, CCR4, CCR5, CCR6, CCR7, CCR8, CD14, CD4, CD40, CD40LG, CD81, CD86, CD8A, CDH1, CELA1, CETP, CHIT1, CLDN4, COLEC10, COLEC12, CRABP1, CRABP2, CREB1, CRP, CSK, CSRP1, CST4, CTSG, CTSL, CTSS, CXCL1, CXCL10, CXCL11, CXCL12, CXCL13, CXCL14, CXCL16, CXCL2, CXCL3, CXCL5, CXCL6, CXCL8, CXCL9, CXCR1, CXCR4, CXCR6, CYBB, CYLD, DAXX, DCD, DCK, DDX17, DEFA1, DEFA1B, DEFA3, DEFA4, DEFA5, DEFA6, DEFB1, DEFB103A, DEFB103B, DEFB104A, DEFB104B, DEFB105A, DEFB105B, DEFB106A, DEFB106B, DEFB107A, DEFB107B, DEFB108B, DEFB110, DEFB112, DEFB113, DEFB114, DEFB115, DEFB116, DEFB118, DEFB119, DEFB121, DEFB123, DEFB124, DEFB125, DEFB126, DEFB127, DEFB128, DEFB129, DEFB130A, DEFB130B, DEFB131A, DEFB131B, DEFB132, DEFB134, DEFB135, DEFB136, DEFB4A, DEFB4B, DES, DHX58, DLL4, DMBT1, DUOX1, DUOX2, ECD, EED, EIF2AK2, ELANE, ELAVL1, ELN, EPPIN, F2R, F2RL1, FABP12, FABP2, FABP3, FABP4, FABP5, FABP6, FABP7, FABP9, FASLG, FCN2, FGA, FGF2, FGR, FURIN, GBP2, GDF15, GFAP, GNAI1, GNLY, GRK2, GRN, HAMP, HCK, HDAC1, HFE, HGF, HJV, HLA-B, HMGB1, HMOX1, HRG, HTN1, HTN3, HTR1A, IDO1, IFIH1, IFNA1, IFNAR1, IFNAR2, IFNB1, IFNG, IFNGR1, IFNL1, IFNL2, IFNLR1, IKBKE, IL10, IL12B, IL13, IL15, IL17A, IL18, IL1A, IL1B, IL2, IL22, IL27, IL4, IL6, IL7R, ILK, IREB2, IRF1, IRF3, IRF5, IRF7, IRF9, ISG15, ISG20, ISG20L2, ITGAV, JAK1, JAK2, JUN, JUND, KCNH2, KLKB1, KLRK1, KNG1, LALBA, LANCL1, LBP, LCN1, LCN10, LCN12, LCN15, LCN2, LCN6, LCN8, LCN9, LCNL1, LEAP2, LEP, LIMS1, LMBR1, LMBR1L, LPA, LRP1, LTA, LTB4R, LTBP1, LTF, LYZ, MAP2K1, MAP2K2, MAPK1, MAPK14, MAPK3, MAPK8, MAPT, MARCO, MASP1, MASP2, MAVS, MBL2, MIF, MMP12, MMP9, MPO, MSR1, MUC4, MUC5AC, MX1, MX2, NDRG1, NEDD4, NEO1, NFKB1, NFKBIZ, NLRX1, NOD1, NOD2, NOS1, NOS2, NOX1, NOX3, NOX4, NOX5, OAS1, OASL, OBP2A, OBP2B, OLR1, ORM1, ORM2, PAEP, PCSK1, PCSK2, PDCD1, PDF, PDGFRA, PDGFRB, PDYN, PENK, PF4, PF4V1, PGC, PGLYRP1, PGLYRP2, PGLYRP3, PGLYRP4, PI15, PI3, PIK3CG, PLA2G2A, PLAAT4, PLAU, PLSCR1, PLTP, PML, PMP2, PPARG, PPBP, PPIA, PPP4C, PRDX1, PRDX2, PROC, PRTN3, PTGDR, PTGDS, PTGS2, PTK2, PTK2B, PTX3, R3HDML, RBP1, RBP2, RBP4, RBP5, RBP7, REG3G, RELA, RIGI, RNASE2, RNASE3, RNASE7, RNASEL, ROBO3, RSAD2, S100A1, S100A10, S100A11, S100A12, S100A13, S100A14, S100A16, S100A2, S100A3, S100A5, S100A6, S100A7, S100A7A, S100A8, S100A9, S100B, S100G, S100P, S100Z, SEMG1, SEMG2, SEPTIN7, SERPINA3, SERPIND1, SFTPA1, SFTPA2, SFTPD, SKIC2, SLC11A1, SLC22A17, SLC29A3, SLC40A1, SLPI, SOCS1, SOCS3, SOD1, SP1, SPAG11A, SPAG11B, SPINK5, SRC, STAB2, STAT1, STAT3, STING1, SYTL1, TAFA1, TAFA2, TAFA3, TAFA4, TAFA5, TANK, TBK1, TCF7L2, TCHHL1, TFR2, TFRC, TGFB1, TINAGL1, TK2, TKFC, TLR1, TLR2, TLR3, TLR4, TLR7, TLR8, TMPRSS6, TMSB10, TMSB15A, TMSB15B, TMSB4X, TMSB4Y, TNF, TNFAIP3, TNFRSF10A, TNFRSF10B, TNFSF10, TNFSF11, TNFSF4, TPM2, TPT1, TRAF3, TRIM22, TRIM27, TRIM5, TXK, TYK2, UMODL1, UNC93B1, VCAM1, VDR, VEGFA, VIM, VTN, WFDC2, WFIKKN1, WNT5A, XCL1, XCL2, ZC3HAV1, ZC3HAV1L, ZYX
Column: 12883_2025_4155_MOESM1_ESM.xlsx-Table_S3-Table_S3_Immune-related_pathway_gene_sets

Genes (52): ACKR1, ACKR2, ACKR3, ACKR4, C5AR1, C5AR2, CCR1, CCR10, CCR3, CCR4, CCR5, CCR6, CCR7, CCR8, CCR9, CCRL2, CMKLR1, CX3CR1, CXCR1, CXCR2, CXCR3, CXCR4, CXCR5, CXCR6, CYSLTR1, CYSLTR2, EDNRA, EDNRB, FPR1, FPR2, GPR17, GPR32, GPR33, LTB4R, LTB4R2, PLAUR, PLXNA1, PLXNA2, PLXNA3, PLXNA4, PLXNB1, PLXNB2, PLXNB3, PLXNC1, PLXND1, PTAFR, PTGDR2, ROBO1, ROBO2, ROBO3, RXFP3, XCR1
Column: 12883_2025_4155_MOESM1_ESM.xlsx-Table_S3-Unnamed_2

Genes (145): ADRM1, AP3B1, AZGP1, B2M, CALR, CANX, CD1A, CD1B, CD1C, CD1D, CD1E, CD209, CD4, CD74, CD8A, CD8B, CIITA, CLEC4M, CREB1, CTSB, CTSE, CTSL, CTSS, ECPAS, ERAP1, ERAP2, FCER1G, FCGRT, HFE, HLA-A, HLA-B, HLA-C, HLA-DMA, HLA-DMB, HLA-DOA, HLA-DOB, HLA-DPA1, HLA-DPB1, HLA-DQA1, HLA-DQA2, HLA-DQB1, HLA-DRA, HLA-DRB1, HLA-DRB3, HLA-DRB4, HLA-DRB5, HLA-E, HLA-F, HLA-G, HSP90AA1, HSP90AB1, HSPA1A, HSPA1B, HSPA1L, HSPA2, HSPA4, HSPA5, HSPA6, HSPA8, ICAM1, IFI30, IFNA1, IFNA10, IFNA13, IFNA14, IFNA16, IFNA17, IFNA2, IFNA21, IFNA4, IFNA5, IFNA6, IFNA7, IFNA8, IFNG, KIR2DL1, KIR2DL2, KIR2DL3, KIR2DL4, KIR2DL5A, KIR2DS1, KIR2DS3, KIR2DS4, KIR2DS5, KIR3DL1, KIR3DL2, KIR3DL3, KLRC1, KLRC2, KLRC3, KLRC4, KLRD1, LGMN, LTA, MICA, MICB, MR1, NFYA, NFYB, NFYC, PDIA2, PDIA3, PROCR, PSMB8, PSMC1, PSMC2, PSMC3, PSMC4, PSMC5, PSMC6, PSMD1, PSMD10, PSMD11, PSMD13, PSMD14, PSMD2, PSMD3, PSMD4, PSMD5, PSMD6, PSMD7, PSMD8, PSME1, PSME2, PSME3, RAET1E, RAET1G, RAET1L, RELB, RFX5, RFXANK, RFXAP, SEM1, SLC10A2, TAP1, TAP2, TAPBP, TAPBPL, THBS1, TRPC4AP, UBR1, UBXN1, ULBP1, ULBP2, ULBP3
Column: 12883_2025_4155_MOESM1_ESM.xlsx-Table_S3-Unnamed_3

Genes (99): C3, C5, CAMP, CCL1, CCL11, CCL13, CCL14, CCL15, CCL16, CCL17, CCL18, CCL19, CCL2, CCL20, CCL21, CCL22, CCL23, CCL24, CCL25, CCL26, CCL27, CCL28, CCL3, CCL3L1, CCL3L3, CCL4, CCL4L1, CCL4L2, CCL5, CCL7, CCL8, CCN1, CKLF, CMA1, CTSG, CX3CL1, CXCL1, CXCL10, CXCL11, CXCL12, CXCL13, CXCL14, CXCL16, CXCL17, CXCL2, CXCL3, CXCL5, CXCL6, CXCL8, CXCL9, DEFA1, DEFA3, DEFA5, DEFB1, DEFB103B, DEFB104A, DEFB4A, EDN1, EDN2, EDN3, FGF10, FGF2, HTN3, LECT2, PF4, PF4V1, PLAU, PPBP, PROK2, RNASE2, SAA1, SAA2, SBDS, SEMA3A, SEMA3B, SEMA3C, SEMA3D, SEMA3E, SEMA3F, SEMA3G, SEMA4A, SEMA4B, SEMA4C, SEMA4D, SEMA4F, SEMA4G, SEMA5A, SEMA5B, SEMA6A, SEMA6B, SEMA6C, SEMA6D, SEMA7A, SLIT1, SLIT2, TNC, TYMP, XCL1, XCL2
Column: 12883_2025_4155_MOESM1_ESM.xlsx-Table_S3-Unnamed_4

Genes (304): ACKR1, ACKR2, ACKR3, ACKR4, ACVR1B, ACVR1C, ACVR2A, ACVR2B, ACVRL1, ADCYAP1R1, ADIPOR1, ADIPOR2, ADRB1, ADRB2, AGTR1, AGTR2, AMHR2, ANGPT1, ANGPT4, ANGPTL1, ANGPTL2, ANGPTL3, ANGPTL4, ANGPTL6, APLNR, AR, AVPR1A, AVPR1B, AVPR2, BMPR1A, BMPR1B, BMPR2, BRD8, C3AR1, C5AR1, C5AR2, CALCR, CALCRL, CCR1, CCR10, CCR3, CCR4, CCR5, CCR6, CCR7, CCR8, CCR9, CCRL2, CD40, CMKLR1, CNTFR, CRHR1, CRHR2, CRIM1, CRLF1, CRLF2, CRLF3, CSF1R, CSF2RA, CSF2RB, CSF3R, CX3CR1, CXCR1, CXCR2, CXCR3, CXCR4, CXCR5, CXCR6, CYSLTR1, CYSLTR2, EDNRA, EDNRB, EGFR, ENG, EPOR, ESR1, ESR2, ESRRA, ESRRB, ESRRG, FGFR1, FGFR2, FGFR3, FGFR4, FGFRL1, FLT1, FLT3, FLT4, FPR1, FPR2, FSHR, GALR2, GALR3, GCGR, GHR, GHRHR, GHSR, GIPR, GLP1R, GLP2R, GNRHR, GPER1, GPR17, GPR32, GPR33, HNF4A, HNF4G, HTR3A, HTR3B, HTR3C, HTR3D, HTR3E, IFNAR1, IFNAR2, IFNGR1, IFNGR2, IFNLR1, IGF1R, IGF2R, IL10RA, IL10RB, IL11RA, IL12RB1, IL12RB2, IL13RA1, IL13RA2, IL15RA, IL17RA, IL17RB, IL17RC, IL17RD, IL17RE, IL18R1, IL18RAP, IL1R1, IL1R2, IL1RAP, IL20RA, IL20RB, IL21R, IL22RA1, IL22RA2, IL23R, IL27RA, IL2RA, IL2RB, IL2RG, IL31RA, IL33R, IL36R, IL3RA, IL4R, IL5RA, IL6R, IL7R, IL9R, INSR, KDR, LEPR, LGR4, LGR5, LGR6, LHCGR, LIFR, LTB4R, LTB4R2, LTBR, MC1R, MC2R, MC3R, MC4R, MCHR1, MCHR2, MET, MLNR, MPL, MTNR1A, MTNR1B, NGFR, NMBR, NPR1, NPR3, NR0B1, NR0B2, NR1D1, NR1D2, NR1H2, NR1H3, NR1H4, NR1I2, NR1I3, NR2C1, NR2C2, NR2E1, NR2E3, NR2F1, NR2F2, NR2F6, NR3C1, NR3C2, NR4A1, NR4A2, NR4A3, NR5A1, NR5A2, NR6A1, NRP1, NRP2, OGFR, OPRD1, OPRK1, OPRL1, OPRM1, OSMR, OXTR, PGR, PGRMC2, PLAUR, PLXNA1, PLXNA2, PLXNA3, PLXNA4, PLXNB1, PLXNB2, PLXNB3, PLXNC1, PLXND1, PPARA, PPARD, PPARG, PRLHR, PRLR, PTAFR, PTGDR, PTGDR2, PTGDS, PTGER1, PTGER2, PTGER3, PTGER4, PTGFR, PTH1R, PTH2R, RARA, RARB, RARG, ROBO1, ROBO2, ROBO3, RORA, RORB, RORC, RXFP1, RXFP2, RXFP3, RXRA, RXRB, RXRG, S1PR1, S1PR2, SCTR, SDC1, SDC2, SDC3, SDC4, SORT1, SSTR1, SSTR2, SSTR5, TACR1, TEK, TGFBR1, TGFBR2, TGFBR3, THRA, THRB, TIE1, TNFRSF10A, TNFRSF10B, TNFRSF10C, TNFRSF10D, TNFRSF11A, TNFRSF12A, TNFRSF13B, TNFRSF13C, TNFRSF14, TNFRSF17, TNFRSF18, TNFRSF19, TNFRSF1A, TNFRSF1B, TNFRSF21, TNFRSF25, TNFRSF4, TNFRSF6B, TNFRSF8, TNFRSF9, TRHR, TSHR, TUBB3, VDR, VIPR1, VIPR2, XCR1
Column: 12883_2025_4155_MOESM1_ESM.xlsx-Table_S3-Unnamed_5

Genes (450): ADA2, ADIPOQ, ADM, ADM2, AGRP, AGT, AIMP1, AMBN, AMELX, AMH, ANGPTL5, ANGPTL7, APLN, AREG, ARTN, AVP, AZU1, BDNF, BMP1, BMP10, BMP15, BMP2, BMP3, BMP4, BMP5, BMP6, BMP7, BMP8A, BMP8B, BTC, C3, C5, CALCA, CALCB, CAMP, CAT, CCK, CCL1, CCL11, CCL13, CCL14, CCL15, CCL16, CCL17, CCL18, CCL19, CCL2, CCL20, CCL21, CCL22, CCL23, CCL24, CCL25, CCL26, CCL27, CCL28, CCL3, CCL3L1, CCL3L3, CCL4, CCL4L1, CCL4L2, CCL5, CCL7, CCL8, CCN1, CCN2, CCN3, CD320, CD40LG, CD70, CDNF, CER1, CGA, CGB1, CGB2, CGB3, CGB5, CGB7, CGB8, CHGA, CHGB, CKLF, CLCF1, CLEC11A, CMA1, CMTM1, CMTM2, CMTM3, CMTM4, CMTM5, CMTM6, CMTM7, CMTM8, CNTF, CORT, CRH, CRIPTO, CRIPTO3, CSF1, CSF2, CSF3, CSH1, CSH2, CSHL1, CSPG5, CTF1, CTSG, CX3CL1, CXCL1, CXCL10, CXCL11, CXCL12, CXCL13, CXCL14, CXCL16, CXCL17, CXCL2, CXCL3, CXCL5, CXCL6, CXCL8, CXCL9, DEFA1, DEFA3, DEFA5, DEFB1, DEFB103B, DEFB104A, DEFB4A, DKK1, EBI3, EDN1, EDN2, EDN3, EGF, ENDOU, EPGN, EPO, EREG, ESM1, FAM3B, FAM3C, FAM3D, FASLG, FGF1, FGF10, FGF11, FGF12, FGF13, FGF14, FGF16, FGF17, FGF18, FGF19, FGF2, FGF20, FGF21, FGF22, FGF23, FGF3, FGF4, FGF5, FGF6, FGF7, FGF8, FGF9, FIGNL2, FLT3LG, FSHB, GAL, GALP, GAST, GCG, GDF1, GDF10, GDF11, GDF15, GDF2, GDF3, GDF5, GDF6, GDF7, GDF9, GDNF, GH1, GH2, GHRH, GHRL, GIP, GKN1, GMFB, GMFG, GNRH1, GNRH2, GPHA2, GPHB5, GPI, GREM1, GREM2, GRN, GRP, GUCA2A, HAMP, HBEGF, HDGF, HDGFL3, HGF, HTN3, IAPP, IFNA1, IFNA10, IFNA13, IFNA14, IFNA16, IFNA17, IFNA2, IFNA21, IFNA4, IFNA5, IFNA6, IFNA7, IFNA8, IFNB1, IFNE, IFNG, IFNK, IFNL1, IFNL2, IFNL3, IFNW1, IGF1, IGF2, IL10, IL11, IL12A, IL12B, IL13, IL15, IL16, IL17A, IL17B, IL17C, IL17D, IL17F, IL18, IL19, IL1A, IL1B, IL1RN, IL2, IL20, IL21, IL22, IL23A, IL24, IL25, IL26, IL27, IL3, IL31, IL32, IL33, IL34, IL36A, IL36B, IL36G, IL36RN, IL37, IL38, IL4, IL5, IL6, IL6ST, IL7, IL9, INHA, INHBA, INHBB, INHBC, INHBE, INS, INS-IGF2, INSL3, INSL4, INSL5, INSL6, JAG1, JAG2, KITLG, KL, LACRT, LECT2, LEFTY1, LEFTY2, LEP, LHB, LIF, LRSAM1, LTA, LTB, LTBP1, LTBP2, LTBP3, LTBP4, MANF, MDK, MIA, MIF, MLN, MSTN, MYDGF, NAMPT, NDP, NENF, NGF, NMB, NODAL, NPFF, NPPA, NPPB, NPPC, NPY, NRG1, NRG2, NRG3, NRG4, NRTN, NTF3, NTF4, NTS, NUDT6, OGN, OSGIN1, OSM, OSTN, OXT, PDGFA, PDGFB, PDGFC, PDGFD, PDGFRA, PDGFRB, PDGFRL, PDYN, PENK, PF4, PF4V1, PGF, PLAU, PMCH, PNOC, POMC, PPBP, PPY, PRL, PRLH, PROK1, PROK2, PSPN, PTH, PTH2, PTHLH, PTN, PYY, QRFP, RABEP1, RABEP2, REG1A, RETN, RETNLB, RLN1, RLN2, RLN3, RNASE2, S100A6, SAA1, SAA2, SBDS, SCG2, SCGB3A1, SCT, SECTM1, SEMA3A, SEMA3B, SEMA3C, SEMA3D, SEMA3E, SEMA3F, SEMA3G, SEMA4A, SEMA4B, SEMA4C, SEMA4D, SEMA4F, SEMA4G, SEMA5A, SEMA5B, SEMA6A, SEMA6B, SEMA6C, SEMA6D, SEMA7A, SLIT1, SLIT2, SLURP1, SPP1, SST, STC1, STC2, TAC1, TG, TGFA, TGFB1, TGFB2, TGFB3, THPO, TNC, TNF, TNFRSF11B, TNFSF10, TNFSF11, TNFSF12, TNFSF13, TNFSF13B, TNFSF14, TNFSF15, TNFSF18, TNFSF4, TNFSF8, TNFSF9, TOR2A, TRH, TSHB, TSLP, TXLNA, TYMP, UCN, UCN2, UCN3, UTS2, UTS2B, VEGFA, VEGFB, VEGFC, VEGFD, VGF, VIP, XCL1, XCL2
Column: 12883_2025_4155_MOESM1_ESM.xlsx-Table_S3-Unnamed_6

Genes (17): IFNA10, IFNA13, IFNA14, IFNA16, IFNA17, IFNA2, IFNA21, IFNA4, IFNA5, IFNA6, IFNA7, IFNA8, IFNB1, IFNE, IFNG, IFNK, IFNW1
Column: 12883_2025_4155_MOESM1_ESM.xlsx-Table_S3-Unnamed_7

Genes (47): CXCL8, IFNL1, IFNL2, IFNL3, IL11, IL12A, IL12B, IL13, IL15, IL16, IL17A, IL17B, IL17C, IL17D, IL17F, IL18, IL19, IL1A, IL1B, IL1RN, IL2, IL20, IL21, IL22, IL23A, IL24, IL25, IL26, IL27, IL3, IL31, IL32, IL33, IL34, IL36A, IL36B, IL36G, IL36RN, IL37, IL38, IL4, IL5, IL6, IL6ST, IL7, IL9, TXLNA
Column: 12883_2025_4155_MOESM1_ESM.xlsx-Table_S3-Unnamed_8

Genes (40): CXCR1, CXCR2, IFNLR1, IL10RA, IL10RB, IL11RA, IL12RB1, IL12RB2, IL13RA1, IL13RA2, IL15RA, IL17RA, IL17RB, IL17RC, IL17RD, IL17RE, IL18R1, IL18RAP, IL1R1, IL1R2, IL1RAP, IL20RA, IL20RB, IL21R, IL22RA1, IL22RA2, IL23R, IL27RA, IL2RA, IL2RB, IL2RG, IL31RA, IL33R, IL36R, IL3RA, IL4R, IL5RA, IL6R, IL7R, IL9R
Column: 12883_2025_4155_MOESM1_ESM.xlsx-Table_S3-Unnamed_9

Genes (134): ARAF, BID, BRAF, CASP3, CD244, CD247, CD48, CHP1, CHP2, CSF2, FAS, FASLG, FCER1G, FCGR3A, FCGR3B, FYN, GRB2, GZMB, HCST, HLA-A, HLA-B, HLA-C, HLA-E, HLA-G, HRAS, ICAM1, ICAM2, IFNA1, IFNA10, IFNA13, IFNA14, IFNA16, IFNA17, IFNA2, IFNA21, IFNA4, IFNA5, IFNA6, IFNA7, IFNA8, IFNAR1, IFNAR2, IFNB1, IFNG, IFNGR1, IFNGR2, ITGAL, ITGB2, KIR2DL1, KIR2DL2, KIR2DL3, KIR2DL4, KIR2DL5A, KIR2DS1, KIR2DS3, KIR2DS4, KIR2DS5, KIR3DL1, KIR3DL2, KLRC1, KLRC2, KLRC3, KLRD1, KLRK1, KRAS, LAT, LCK, LCP2, MAP2K1, MAP2K2, MAPK1, MAPK3, MICA, MICB, NCR1, NCR2, NCR3, NFAT5, NFATC1, NFATC2, NFATC3, NFATC4, NRAS, PAK1, PIK3CA, PIK3CB, PIK3CD, PIK3CG, PIK3R1, PIK3R2, PIK3R3, PIK3R5, PLCG1, PLCG2, PPP3CA, PPP3CB, PPP3CC, PPP3R1, PPP3R2, PRF1, PRKCA, PRKCB, PRKCG, PTK2B, PTPN11, PTPN6, RAC1, RAC2, RAC3, RAF1, SH2D1A, SH2D1B, SH3BP2, SHC1, SHC2, SHC3, SHC4, SOS1, SOS2, SYK, TNF, TNFRSF10A, TNFRSF10B, TNFRSF10C, TNFRSF10D, TNFSF10, TYROBP, ULBP1, ULBP2, ULBP3, VAV1, VAV2, VAV3, ZAP70
Column: 12883_2025_4155_MOESM1_ESM.xlsx-Table_S3-Unnamed_10

Genes (33): BMP1, BMP10, BMP15, BMP2, BMP3, BMP4, BMP5, BMP6, BMP7, BMP8A, BMP8B, GDF1, GDF10, GDF11, GDF15, GDF2, GDF3, GDF5, GDF6, GDF7, GDF9, GDNF, INHA, INHBA, INHBB, INHBC, INHBE, LEFTY1, LEFTY2, NODAL, TGFB1, TGFB2, TGFB3
Column: 12883_2025_4155_MOESM1_ESM.xlsx-Table_S3-Unnamed_12

Genes (12): ACVR1B, ACVR1C, ACVR2A, ACVR2B, ACVRL1, AMHR2, BMPR1A, BMPR1B, BMPR2, TGFBR1, TGFBR2, TGFBR3
Column: 12883_2025_4155_MOESM1_ESM.xlsx-Table_S3-Unnamed_13

Genes (12): TNFRSF11B, TNFSF10, TNFSF11, TNFSF12, TNFSF13, TNFSF13B, TNFSF14, TNFSF15, TNFSF18, TNFSF4, TNFSF8, TNFSF9
Column: 12883_2025_4155_MOESM1_ESM.xlsx-Table_S3-Unnamed_14

Genes (19): TNFRSF10B, TNFRSF10C, TNFRSF10D, TNFRSF11A, TNFRSF12A, TNFRSF13B, TNFRSF13C, TNFRSF14, TNFRSF17, TNFRSF18, TNFRSF19, TNFRSF1A, TNFRSF1B, TNFRSF21, TNFRSF25, TNFRSF4, TNFRSF6B, TNFRSF8, TNFRSF9
Column: 12883_2025_4155_MOESM1_ESM.xlsx-Table_S3-Unnamed_15

Genes (1546): ABCB6, ABCC9, ABCD2, ABI1, ABI3, ABL2, ABRAXAS1, ACD, ACOT4, ACRV1, ACSBG1, ACTL10, ACTR3, ACVR1C, ACYP1, ADAM19, ADAM23, ADAMTS10, ADAMTS3, ADAMTS5, ADAMTS9, ADCK1, ADCY6, ADCY8, ADCY9, ADCYAP1R1, ADD1, ADD3, ADGRD2, ADGRF4, ADGRL4, ADH1C, ADNP, ADORA2B, ADRA1A, ADRA2C, AEN, AFF3, AGA, AHCTF1, AHNAK2, AIM2, AIMP1, AIRIM, AJM1, AKAIN1, AKAP17A, AKAP19, AKAP6, AKR1C4, AKR7A3, ALDH1L1, ALDH5A1, ALDH6A1, ALG14, ALG2, ALPG, AMACR, AMER1, AMOTL2, AMPD2, ANAPC10, ANAPC2, ANGPT2, ANKH, ANKRD16, ANKRD33B, ANO4, ANO9, ANP32A, ANTXR1, AOAH, AP1B1, APLP2, APOA4, APOBEC2, APOH, APOL1, APOL3, AQP2, AQP3, AQP4, AQP9, ARAP1, ARB2A, ARFGEF3, ARHGAP39, ARHGAP44, ARHGAP6, ARHGEF10, ARHGEF15, ARHGEF25, ARHGEF26, ARID4A, ARID5A, ARL13B, ARL4D, ARL6IP1, ARL8B, ARLN, ARMC12, ARPP19, ARRDC4, ARSF, ARTN, ARV1, ASAP1, ASAP2, ASB6, ASCC1, ASIC4, ASXL2, ATAD2, ATAD3B, ATAD3C, ATF4, ATF7IP, ATG12, ATG4D, ATIC, ATN1, ATP5F1C, ATP5MG, ATP6V0B, ATPAF2, AVPR1B, AZGP1, B3GALT1, B3GAT2, BAG6, BAHCC1, BAZ2A, BCAM, BCAP29, BCAS4, BCCIP, BCL11A, BCL11B, BCL2A1, BCL2L1, BCOR, BDP1, BEGAIN, BET1, BIRC2, BKGD, BLZF1, BMF, BMP2K, BORCS8, BRD4, BRI3, BRI3BP, BRMS1L, BSDC1, BTBD18, BTBD2, BTD, BTG1, C11orf21, C11orf96, C19orf44, C1GALT1C1, C1QTNF12, C1QTNF3, C1RL, C1orf56, C22orf31, C2CD4B, C2CD5, C2orf72, C2orf76, C5AR1, C6orf141, C6orf89, C7, C7orf57, CA14, CA8, CA9, CABLES1, CABP2, CABP7, CACNA1D, CALCOCO1, CALCOCO2, CAMK2D, CAMTA2, CANT1, CANX, CAPN3, CAPN7, CARD10, CARD16, CARF, CARNS1, CASK, CASP4, CASQ2, CBS, CBX5, CCDC117, CCDC136, CCDC137, CCDC14, CCDC146, CCDC163, CCDC25, CCDC28B, CCDC69, CCDC80, CCDC88B, CCDC90B, CCL22, CCNA2, CCNQ, CCNT2, CCPG1, CCT2, CD2BP2, CD34, CD59, CD84, CD93, CDA, CDC25A, CDC42BPA, CDC42EP5, CDCA5, CDH1, CDHR2, CDHR3, CDIP1, CDK10, CDK16, CDKN1A, CDX1, CDX2, CEACAM19, CEBPA, CEBPD, CELSR3, CENPT, CEP131, CEP41, CEP44, CEP85, CEP97, CERCAM, CFAP100, CFAP157, CFAP251, CFL1, CGGBP1, CHAC2, CHI3L1, CHLSN, CHMP1B, CHMP5, CHPT1, CHST10, CHST3, CHSY3, CHTF8, CIAO2B, CIART, CIDEC, CIMAP1B, CIMAP3, CISH, CITED4, CLCC1, CLCN3, CLCN6, CLDN10, CLDN12, CLDN5, CLEC12A, CLEC14A, CLEC1A, CLEC4E, CLEC4M, CLHC1, CLIC2, CLIP3, CLPB, CLSTN2, CLU, CLUH, CMTM2, CMTM5, CNFN, CNGB1, CNOT1, CNOT6, CNP, CNR1, COL21A1, COL4A5, COL9A2, COL9A3, COMMD5, COQ3, COQ9, COX11, CPAMD8, CPEB1, CPEB2, CPNE1, CPNE8, CREBRF, CREG1, CRELD1, CREM, CRIP1, CROCC, CRTC3, CRYBG2, CSF3, CSNK1E, CSNK2A1, CSPP1, CSRNP1, CTCFL, CTTN, CUL4B, CX3CR1, CXCL1, CXCL10, CXCL11, CXCL17, CXCL8, CYB5B, CYB5R2, CYGB, CYP24A1, CYP2S1, CYP4F2, DAAM1, DAAM2, DACT2, DBP, DCBLD1, DCLK1, DCLK3, DDA1, DDIT3, DDO, DDX10, DDX56, DEDD2, DEF8, DEPDC7, DESI1, DGKQ, DGUOK, DHFR, DHRS1, DHRS13, DHRS9, DHX36, DHX40, DIPK1C, DIS3L2, DKK3, DKKL1, DMAC1, DMTN, DNAH17, DNAJB4, DNAJC24, DNAJC4, DNAL1, DND1, DOK2, DOK3, DOK5, DOK6, DONSON, DOP1A, DPH5, DPY19L4, DPYSL5, DRC3, DRC8, DRG2, DSEL, DSG2, DTD1, DUS4L, DUSP18, DYNLRB2, E2F4, E4F1, EBP, EBPL, ECSCR, EDC3, EEA1, EEF1E1, EEIG1, EFS, EGFL7, EGR4, EHF, EHMT2, EIF1AX, EIF3C, EIF3E, EIF4E2, ELAC1, ELAPOR2, ELAVL3, ELFN2, ELN, ELOVL6, ELOVL7, ELP2, EMC2, EML5, EOLA1, EOLA2, EPHA2, EPHA5, EPM2A, EPS8L2, ERFE, ERI2, ERICH5, ERLIN2, ERLN, ESAM, ESR1, ESR2, ETFBKMT, ETS1, ETV1, EVC, EXOC2, EXOC3L4, EZH1, EZR, FADS3, FAM110D, FAM111B, FAM117B, FAM167A, FAM199X, FAM229B, FAM241A, FAM53C, FAM89B, FAM8A1, FANCA, FANCC, FANCD2, FAR1, FARP2, FASTK, FASTKD5, FBF1, FBXL12, FBXO22, FBXO42, FBXW11, FCF1, FCGR3B, FCN2, FEM1A, FEM1C, FEZF2, FGF14, FHL2, FHOD3, FIBIN, FILIP1, FIS1, FKBP15, FLT1, FLYWCH2, FMO4, FNBP1, FNDC4, FNIP1, FOLH1, FOXF1, FOXO3, FREM2, FRMD4B, FSAF1, FSD1L, FUT8, FUT9, FXYD3, FZD1, FZD7, FZD9, GAD2, GADD45A, GAK, GALC, GALNT15, GALNT16, GALNT3, GALNT7, GALNTL5, GARIN5A, GARNL3, GAS2L1, GASK1B, GDF5, GFRA2, GGTA1, GIGYF1, GINM1, GLI1, GLUD2, GNB5, GNG11, GNLY, GNPNAT1, GNRH1, GOLGA7, GOLM2, GPN2, GPR146, GPR153, GPR162, GPR75, GPS2, GPX1, GPX2, GRAP, GRB10, GREB1, GREM2, GRIA1, GRIN2B, GRK3, GRM6, GRPR, GSE1, GTF2A1, GTF2F2, GTF3A, GUCA1C, GUCY1A1, H1-1, H1-10, H1-2, H2AC6, H2AZ2, H2BC15, HADHA, HADHB, HAMP, HAUS6, HCK, HDAC9, HECW1, HELZ, HEPH, HERC2, HEXA, HEXB, HEXIM1, HFE, HFM1, HGF, HHLA1, HID1, HIF3A, HIGD1B, HINT1, HIP1R, HIPK3, HLTF, HLX, HMGN1, HMGN2, HNF1A, HNRNPC, HNRNPH1, HNRNPLL, HNRNPU, HOMEZ, HOXB4, HOXD10, HOXD9, HPS4, HS2ST1, HSD17B8, HSPA12B, HSPB1, HTR2C, HTR4, HTRA1, HUS1, HYKK, IBA57, IBSP, ID4, IER5L, IFFO2, IFI44L, IFT140, IFT27, IFT81, IGFBP5, IGFBPL1, IGFLR1, IGH, IGSF6, IGSF9B, IL13RA2, IL15RA, IL16, IL17RC, IL18R1, IL1B, IL31RA, IL33R, IL38, IL3RA, IL4I1, IL9R, IMPDH1, INAFM1, INMT, IPMK, IQCH, IQUB, IRAK3, IRF7, IRS1, IRS2, IRX1, IRX3, ISL1, ISOC2, IST1, ISYNA1, ITGA10, ITPA, ITPKC, IZUMO4, JADE2, JAGN1, JAKMIP3, JARID2, JMJD6, KANSL1, KAT2A, KAT8, KBTBD2, KCNE5, KCNMB1, KCNMB2, KDM4B, KDM6B, KIAA0040, KIAA0232, KIAA0930, KIAA2013, KICS2, KIDINS220, KIF1B, KIF21B, KIF3A, KIFC2, KLF14, KLF5, KLHL15, KLHL17, KLHL21, KLK1, KLK4, KMT2A, KNL1, KNOP1, KRABD1, KREMEN1, KREMEN2, KRIT1, KRT20, KRT81, KY, KYNU, L3HYPDH, LACC1, LAD1, LAYN, LCA5, LCAT, LCN10, LDAH, LEF1, LENG9, LETM1, LGALS13, LGI2, LGI4, LILRB3, LIN28A, LIPT1, LMAN1, LMBR1L, LMNTD2, LOXL2, LPAR4, LPCAT4, LPIN2, LPL, LRFN1, LRIF1, LRP3, LRR1, LRRC25, LRRC34, LRRC38, LRRC63, LRRFIP2, LRRTM1, LSMEM2, LTBR, LTF, LTK, LTV1, LUC7L3, LY96, LYG1, LYPD1, LYSET, MACROD1, MAFF, MALSU1, MALT1, MAML1, MAMLD1, MAP1B, MAP2K5, MAP3K7CL, MAP3K8, MAP7D3, MAPK11, MAPK3, MAPRE2, MAPT, MARCKS, MARCKSL1, MARS2, MB, MC1R, MCFD2, MCL1, MCM3, MCTP1, MDFI, MDFIC, MDM2, MECOM, MECP2, MED28, MED9, MEIS3, METTL25B, METTL26, METTL8, MEX3A, MGAT4C, MGAT5B, MGLL, MGRN1, MGST2, MIA, MICAL3, MICALL2, MIDN, MIER2, MIIP, MINDY2, MINDY3, MISO1, MKNK1, MKNK2, MLH1, MLH3, MLKL, MMADHC, MMP11, MMP8, MMRN2, MORC2, MORN3, MPEG1, MPZL2, MR1, MRAS, MRFAP1L1, MRNIP, MROH6, MROH7, MRPL20, MRPL38, MRPL43, MRPS18A, MRPS26, MSANTD4, MSRB1, MSX1, MT-ATP6, MTA3, MTCP1, MTERF4, MTLN, MTSS2, MTX1, MUC3B, MUC4, MUL1, MXD1, MYBL2, MYL11, MYO1G, MYOG, N4BP2L1, NAT16, NATD1, NBEAL2, NCBP1, NCKAP5L, NCLN, NCR2, NDST2, NDUFA10, NDUFA5, NDUFB10, NDUFB8, NDUFS7, NEK6, NEMP2, NET1, NEURL1B, NFIC, NFIL3, NFKB2, NGF, NHLRC3, NIBAN2, NID2, NIPAL4, NIPSNAP3A, NKAIN3, NKX6-1, NLGN2, NLN, NMT2, NOC2L, NOD1, NODAL, NOL12, NONO, NOP2, NOP58, NOSTRIN, NOTCH4, NPFF, NPHP3, NPLOC4, NRG1, NRM, NT5C2, NTN3, NTNG1, NTSR1, NUB1, NUBP1, NUDCD2, NUDT16L1, NUFIP2, NXF1, NXN, NXNL1, NXT2, NYX, OARD1, OCRL, OLR1, OPALIN, OR5H1, ORAI2, OSBPL7, OSBPL8, OSBPL9, OSMR, OSTM1, OTULINL, OXCT2, OXTR, P2RY13, P3H4, P4HA3, PAAF1, PACRG, PADI2, PAICS, PAOX, PAPOLA, PAPPA, PAQR5, PAQR9, PARD6A, PARP11, PARVA, PBX2, PCBD2, PCDH15, PCDH7, PCDHA10, PCDHB12, PCDHGA9, PCDHGB7, PCGF2, PCGF6, PCK1, PCM1, PCMTD2, PCNX2, PCTP, PDE2A, PDE4DIP, PDE8A, PDIA6, PDIK1L, PDLIM4, PDLIM7, PDP2, PDYN, PDZD2, PDZRN3, PEAR1, PGAM2, PGM5, PHACTR3, PHF14, PHF21A, PHLPP2, PHRF1, PHYHIPL, PIEZO1, PIF1, PIGL, PIGU, PIGV, PIH1D1, PIK3R2, PIM1, PIM2, PIPOX, PIWIL4, PLA1A, PLA2G2A, PLA2G4A, PLA2G7, PLAC9, PLAUR, PLCB3, PLEKHA5, PLEKHA8, PLEKHG2, PLEKHG5, PLEKHH1, PLEKHH2, PLEKHM1, PLIN5, PLLP, PLOD1, PLP1, PLP2, PLPPR1, PLPPR4, PLPPR5, PLRG1, PLS3, PLXDC1, PLXNA3, PLXNB3, PMM1, PNPLA2, PNPLA8, PNRC1, POC1A, POC1B, PODNL1, PODXL, PODXL2, POGZ, POLD1, POLE, POLG, POLR1F, POLR2F, PPAT, PPCDC, PPFIA3, PPIL4, PPME1, PPP1R14A, PPP1R16B, PPP2R1B, PPP2R5B, PPP6R3, PPRC1, PQBP1, PRB1, PRDM10, PRELID3A, PREP, PRIMPOL, PRKAA2, PRKAR1A, PRKG1, PRKRA, PRMT3, PRPF40B, PRPS1, PRPSAP2, PRR29, PSIP1, PSMB1, PSMB2, PSMD12, PSPN, PTBP2, PTGER3, PTGES, PTGS2, PTK2, PTPA, PTPN18, PTPRD, PTPRE, PTPRG, PTPRR, PTTG1, PUS1, PUS7L, PWWP2B, PYDC1, PYGL, QPCT, QTRT1, RAB12, RAB17, RAB18, RAB20, RAB23, RAB2A, RAB2B, RAB37, RAC1, RAD51AP1, RAD52, RAD54L, RAD9B, RADX, RALBP1, RAMP3, RANBP17, RANBP3, RAP2B, RAPGEF2, RARRES1, RASA1, RAX, RBCK1, RBM41, RBM43, RBM8A, RBMS2, RBP7, RBPMS, RBSN, RCCD1, RDM1, RELB, RELT, RER1, RERGL, RESF1, REST, RETREG2, RETSAT, RFX2, RGR, RGS10, RGS12, RHO, RHOQ, RHOT1, RHOV, RIMKLB, RIMS2, RNASE1, RNASE4, RNF123, RNF125, RNF146, RNF151, RNF157, RNF180, RNPC3, ROBO2, ROS1, RPA3, RPH3AL, RPRD2, RPRML, RPS27, RPS29, RRN3, RSAD2, RSBN1, RSPO3, RSPRY1, RTEL1, RTL6, RTP5, RUBCN, RWDD3, RXRA, S100A10, S100A12, S100A13, S100A8, S100A9, S100B, S100Z, S1PR2, S1PR4, SACK1G, SAFB, SAFB2, SAMHD1, SAMTOR, SARDH, SAT1, SAXO6, SBF2, SBSN, SCAF1, SCART1, SCD, SCUBE1, SDF4, SEC11C, SECTM1, SEL1L3, SELENOO, SEMA3F, SEMA5A, SEMA5B, SENP2, SENP7, SERPINA1, SERTAD1, SETDB2, SF1, SFRP2, SFRP4, SFRP5, SGCD, SGK2, SGSM3, SH2B2, SH3BP1, SH3GL2, SH3GLB1, SH3TC1, SHC1, SHISAL1, SHMT2, SIDT2, SIGLEC1, SIK1, SIRT7, SLAMF6, SLAMF8, SLC12A6, SLC16A11, SLC16A6, SLC16A8, SLC17A7, SLC19A3, SLC1A2, SLC1A6, SLC22A13, SLC22A31, SLC24A1, SLC25A13, SLC25A15, SLC25A33, SLC25A36, SLC25A51, SLC29A4, SLC2A13, SLC30A1, SLC35A3, SLC35E1, SLC35G1, SLC39A14, SLC39A5, SLC43A1, SLC44A5, SLC48A1, SLC4A4, SLC6A1, SLC6A6, SLC7A4, SLC7A5, SLC9A7, SLCO5A1, SLITRK2, SLITRK5, SLTM, SLX4, SLX9, SMAD9, SMARCAD1, SMARCC2, SMARCD1, SMG5, SMIM3, SMIM5, SMTN, SNAP29, SNAPC4, SNPH, SNRNP27, SNTB1, SNU13, SNX32, SNX33, SOCS2, SOCS3, SOFU1, SOWAHA, SOX15, SOX7, SP3, SP8, SPACA4, SPAG16, SPARC, SPATA20, SPATA2L, SPHK1, SPINDOC, SPOCK1, SPOCK3, SPR, SPTBN5, SPTSSB, SQSTM1, SRC, SRF, SRGAP3, SRL, SRP14, SRPK1, SRPRB, SRPX, SRSF5, SST, SSTR3, ST3GAL1, ST3GAL3, STAC3, STAP2, STARD3, STC1, STEAP3, STIP1, STK36, STK38L, STK40, STT3A, STT3B, STX4, STX6, STXBP3, SUCO, SUPT16H, SUSD3, SUSD5, SYBU, SYNE2, SYNPO, SYT14, SYT16, SZT2, TACC1, TACR1, TAF5, TAMALIN, TAPBPL, TARS1, TASOR, TAT, TBATA, TBC1D12, TBC1D7, TBCD, TBCEL, TBL1XR1, TBX4, TBXA2R, TCAP, TCEAL1, TDRD10, TDRD6, TEAD4, TENT4A, TENT4B, TESC, TESK2, TEX29, TFAP2E, TFCP2, TFDP2, TFE3, TFPI, TFR2, TGM3, TGM4, THAP3, THAP4, THBD, THEMIS2, THOC6, TICAM1, TIFA, TIFAB, TIGD4, TIMM22, TIMP2, TINCR, TJP2, TLCD4, TLE3, TLR4, TLR9, TMCC1, TMED10, TMED2, TMED5, TMED7, TMEM127, TMEM144, TMEM151B, TMEM170B, TMEM229B, TMEM232, TMEM243, TMEM258, TMEM260, TMEM31, TMEM50B, TMEM63C, TMEM64, TMEM69, TMEM80, TMEM9B, TMF1, TMPO, TMSB15B, TNC, TNFAIP3, TNFRSF10C, TNFRSF10D, TNFRSF19, TNFRSF1B, TNFSF13B, TOLLIP, TOP2B, TOR1AIP1, TPK1, TPP2, TPRA1, TPSAB1, TRABD2A, TRAF1, TRAM2, TRAPPC6B, TRIB2, TRIL, TRIM2, TRIM59, TRIM6, TRIM65, TRIP6, TRMT112, TRMT13, TRMT5, TROAP, TRPC5, TRPM6, TRPV4, TRRAP, TSC22D2, TSEN54, TSHZ1, TSN, TSPAN15, TSPOAP1, TSSK6, TTC1, TTN, TTYH3, TUB, TUBB6, TUBG2, TUBGCP4, TVP23C, TXNDC11, TXNRD1, UBALD1, UBALD2, UBAP2L, UBE2D3, UBFD1, UBIAD1, UBR1, UBR5, UBXN8, UCN2, UCP3, UFL1, UHMK1, USP42, UTP15, UVSSA, VAC14, VAMP3, VASH2, VASN, VASP, VCF2, VCX2, VGLL3, VGLL4, VIL1, VMA21, VOPP1, VPS13D, VPS35L, VPS37C, VPS41, VPS50, VRK3, WASHC4, WDR19, WDR4, WDR89, WFDC2, WFDC8, WHR1, WIPF1, WIZ, WNT2, WTAP, XK, XPNPEP2, XPOT, YARS1, YBX1, ZBTB16, ZBTB2, ZBTB21, ZC2HC1C, ZC3H14, ZC3H3, ZCCHC8, ZDHHC24, ZFAND4, ZFP62, ZFR2, ZFTRAF1, ZFX, ZFYVE16, ZGLP1, ZKSCAN7, ZMAT1, ZMYM4, ZNF101, ZNF143, ZNF184, ZNF185, ZNF19, ZNF202, ZNF224, ZNF229, ZNF232, ZNF250, ZNF268, ZNF277, ZNF302, ZNF316, ZNF317, ZNF318, ZNF320, ZNF335, ZNF33A, ZNF346, ZNF354C, ZNF385B, ZNF420, ZNF425, ZNF444, ZNF451, ZNF467, ZNF473, ZNF496, ZNF524, ZNF559, ZNF581, ZNF597, ZNF618, ZNF623, ZNF630, ZNF638, ZNF692, ZNF706, ZNF709, ZNF718, ZNF76, ZNF776, ZNF778, ZNF783, ZNF805, ZNF81, ZNF821, ZNF836, ZNF850, ZRANB1, ZRANB2
Column: 12883_2025_4155_MOESM1_ESM.xlsx-Table_S4-Table_S4_The_DEGs_between_the_two_interleukin-related_AD_subgroups_C1_and_C2

Paper: PMC11984269
